Paper: PMC3731352
Source: Rummagene, which extracts columns of genes from supplementary tables. Genes are given as human symbols even where the study used another organism, and not in the table's order.

Column: pone.0070362.s005.doc-0-Genes
Caption: paternal atopy, parental smoking, gender, and maturity in the multivariate analysis. As shown in **Table S1A**  A. Validation of the gene-gene interactions by MDR analysis on IgE production at 1.5 years of age in multivariate logistic regression. B. Validation of the gene-gene interactions by MDR analysis on IgE production at 3 years of age in multivariate logistic regression. C. Validation of the gene-gene interactions by MDR analysis on IgE production at 6 years of age in multivariate logistic regression.(DOC)  Click here for additional data file
Genes (12): ADAM33 CLEC9A CX3CL1 EHF FGF1 GNAQ IFNGR2 IFTAP IL6 IL9 RAG2 TAP1

Column: pone.0070362.s005.doc-1-Genes
Genes (15): CD209 CLEC2D CX3CL1 CYFIP2 GC GSR GSTP1 HAVCR2 IFNGR2 IFTAP IL13 IL4R PDGFRA RAG2 TAP1

Column: pone.0070362.s005.doc-2-Genes
Genes (12): ADGRE3 CCR5 CD209 CD80 CYFIP2 HAVCR1 HLA-DPA1 HLA-DQA1 IL5RA PTPN22 TNF XRCC1
